Source: Rummagene, which extracts columns of genes from supplementary tables. Genes are given as human symbols even where the study used another organism, and not in the table's order.

Genes (6): PRDM5, SLC5A12, ANGPT1, SMARCB1, ELAVL1, RBM14
Column: peerj-08-9738-s001.docx-0-Gene_symbol
Caption: HPRT for normalizing RT-qPCR data. The primers used in this study are shown in **Table S1**  The primer list used in qPCR  Click here for additional data file

Paper: PMC7427541
